Paper: PMC9258881
Gene lists read by software from the paper's tables and supplementary files (Rummagene). Names were converted to human gene symbols, whatever the organism studied; row order is not kept.

Column: pone.0270635.s009.docx-0-Node1
Caption: STRING tool was employed and the interaction format was specified to “Homo sapiens” only (S4–**S6**)  Heterogeneous nuclear ribonucleoprotein-D like interaction with different partners.(DOCX)  Click here for additional data file
Genes (9): HNRNPA1 HNRNPA2B1 HNRNPDL HNRNPF FUS HNRNPU HNRNPH1 HNRNPL HNRNPH3

Column: pone.0270635.s009.docx-0-Node2
Genes (10): HNRNPH3 HNRNPF STAT4 PTBP1 HNRNPA2B1 HNRNPA1 HNRNPDL HNRNPL HNRNPU HNRNPH1

Column: pone.0270635.s008.docx-0-Node1
Caption: Interacting proteins and their string ID and combining score.(DOCX)  Click here for additional data file
Genes (12): HP MMP9 SAA1 MMP2 F2 CFB SERPINA1 TF CRP ALB APOA1 C3

Column: pone.0270635.s008.docx-0-Node2
Caption: Interacting proteins and their string ID and combining score.(DOCX)  Click here for additional data file
Genes (13): SAA1 MMP9 CFB C3 F2 APOA1 TF SAA2 HP SERPINA1 TTR MMP2 CRP

Column: pone.0270635.s007.docx-0-Preferred_Name
Caption: STRING tool was employed and the interaction format was specified to “Homo sapiens” only (**S4**)  Interacting proteins and their string ID.(DOCX)  Click here for additional data file
Genes (17): ALB HNRNPDL HP MMP2 SAA2 SRI CFB MMP9 EMC10 CRP F2 MMP21 TF APOA1 SAA1 C3 TTR
